Paper: PMC11209980
Gene lists read by software from the paper's tables and supplementary files (Rummagene). Names were converted to human gene symbols, whatever the organism studied; row order is not kept.

Column: 12903_2024_Article_4525.nxml-Table_1-Checkpoints
Genes (24): BTLA, BTNL3, CD160, CD226, CD27, CD274, CD40LG, CD47, CD96, CEACAM1, HLA-DOB, HLA-E, ICOSLG, IDO1, KIR2DL1, KIR2DL3, KIR2DL4, KIR3DL1, KIR3DL2, KIR3DL3, LAG3, PDCD1, TNFSF18, TNFSF9

Column: 12903_2024_Article_4525.nxml-Table_1-Positive
Genes (20): BTN2A1, CD276, CD40, CD70, CD86, HAVCR2, HLA-DMB, HLA-DOA, HLA-DPA1, HLA-DPB1, HLA-DQA1, HLA-DQB1, HLA-DRA, OCA2, PVR, SIRPA, TDO2, TNFRSF9, TNFSF4, VTCN1
